Gene lists read by software from the paper's tables and supplementary files (Rummagene). Names were converted to human gene symbols, whatever the organism studied; row order is not kept.

Genes (20): MSX1 AKR1C3 IGFBP3 TOX3 GNG11 RNF128 KRT23 ANXA6 IGFBP7 NPC2 WNT5A CNN3 KRT81 TRIP6 KRT13 CXCR4 NGFR SLC2A3 EFNB2 FZD10
Column: ol-14-06-6671.nxml--Gene
Caption: The 20 most significant DEGs and the 20 most significant DEMs are presented in **Tables I**  20 most significant differentially expressed genes in colorectal cancer samples with lymph node metastasisRNF128CNN3WNT5ATOX3FZD10IGFBP3AKR1C3TRIP6NPC2KRT13KRT23NGFRKRT81CXCR4ANXA6MSX1EFNB2SLC2A3IGFBP7GNG11

Paper: PMC5691382
